Paper: PMC11450223
Source: Rummagene, which extracts columns of genes from supplementary tables. Genes are given as human symbols even where the study used another organism, and not in the table's order.

Column: 44320_2024_59_MOESM1_ESM.pdf-75-D10
Genes (6): BAG6 C6orf47 CLIC1 PRB3 GPANK1 MSH5
